Source: Rummagene, which extracts columns of genes from supplementary tables. Genes are given as human symbols even where the study used another organism, and not in the table's order.

Genes (6): ELAC2, GAK, MECOM, MYC, SYK, WRN
Column: WJG-23-7818.nxml--Gene
Caption: Of the 875 oncogenes and tumor suppressor genes evaluated, we found that 8**3**  Cox regression analysis for disease-free survival in early-stage hepatocellular carcinomaELAC2MYCSYKGAKMECOMWRN

Paper: PMC5703911
